Paper: PMC6764659
Gene lists read by software from the paper's tables and supplementary files (Rummagene). Names were converted to human gene symbols, whatever the organism studied; row order is not kept.

Column: pone.0222445.s017.xlsx-S10_Table-Unnamed_11
Caption: **S10 Table**  Genetic loci reaching suggestive significance (p < 1E-6) in MRS metabolite GWAS meta-analysis.* Genome-wide significant p-values are in bold. ** Loci boundaries were defined by linkage disequilibrium proxies (< = 500kb and r2 > 0.1) with minimum and maximum chromosomal positions. Chr, chromosome; Position, hg19 genomic position; EA, effect allele (i.e. metabolite-increasing allele); OA, other allele; EAF, effect allele frequency; β, effect size estimate; SE, standard error of β; R2, proportion of variance explained, estimated as: β2*2f(1-f), where f = EAF; TAG, triacylglyceride; SM, sphingomyelin.(XLSX)  Click here for additional data file
Genes (14): PNPLA3, CLVS1, ABTB3, CARD19, SEPTIN8, MACROD1, ZPR1, FASN, MYEOV, PDGFRL, ESRRB, DUS1L, SLC16A10, FRMD4B
